Gene lists read by software from the paper's tables and supplementary files (Rummagene). Names were converted to human gene symbols, whatever the organism studied; row order is not kept.

Genes (186): PDPK1, MSRB1, SEC14L1, KDELR2, PSMD11, ADM, HK3, SCLY, RNF40, GDF9, FGF7, SMAP2, CNTN6, CALHM1, PRPF3, SPHK1, CDK7, MYOD1, DHX36, TRAPPC10, RIMS1, PIK3CA, PDZK1, SEC23IP, ANXA3, DYNAP, ING2, SLC39A12, RGS19, ACVRL1, NELFE, ATOH1, SLC35D1, KCNK9, SENP2, PDGFD, AQP4, MYLK4, HOOK3, UBC, CPEB1, IL12B, SCAP, DNAAF19, ITGA3, PLD2, MAGI3, NUP93, TFAP4, PDE6D, ECSCR, AADAT, SLC26A8, THRAP3, HSD11B2, BAG5, ZBTB16, ROMO1, HSPA1A, ABCB6, NLRP5, LAMA2, CD244, CCBE1, NUP42, ITPKA, H1-7, DIO2, ESF1, SNX3, FEZ1, CCNF, FLT1, ULBP3, SIPA1L3, NDUFA10, SBDS, NCAN, CEP126, FYN, RAB7A, ZNF331, TRPV3, WEE1, COL7A1, BCR, SUPT16H, PIBF1, SGK3, UBL4A, PSMB7, TLR4, SGSM2, NLRP12, AQP1, SLC25A42, KATNA1, ACACA, IGBP1, XBP1, OPN1MW2, BIRC3, BAD, IDH1, PTGER4, MEST, BEST1, SMOC1, NTS, COL6A1, GRIA3, FXYD4, GJA1, PRAMEF8, PSMB10, MAN2C1, VPS11, OR9I1, CXCL8, DNAH6, UGT1A3, NRG1, HAND2, TPP1, GCLC, ATP1B1, SPINK1, GPR161, TKFC, APOBEC3G, KCNC1, PSMD10, SNX6, LTBP4, MRPL30, CD151, QTRT2, SGSH, KCMF1, SNAI1, PKP2, CCL4L2, AVPR1A, RAB7B, MBL2, CLCN1, SREBF1, ZNF552, DDX41, DPEP1, GPAA1, STXBP1, ATXN7L3, TUBAL3, TPR, GALR2, BUB1B, CEP43, PML, CNR1, SEMA6B, LIMS1, PRKCB, NOX1, ARHGEF2, SLC7A8, KLHL1, CD300LB, IMMP2L, ELF5, NT5C1A, TYR, CUL1, CRHR2, SETSIP, RBM15B, CCND1, LENG9, CPLX3, TSPY2, SH3GL1, BMP4, GNE, PLCH1, CCNT1, DOK1
Column: pone.0200003.s006.txt--Unnamed_779

Genes (184): FANCM, PPARD, TNKS, LATS1, KIF7, CARTPT, MAGI2, SLC24A4, POU3F3, ST3GAL4, DOK5, SECISBP2, ERO1B, KCNN1, CSNK2A1, SEMA6A, OPN1MW2, KDM5B, TSPYL2, NCF2, RTN4, SHROOM2, PRKD1, RPL6, TLCD3B, WWP1, UCP3, NFKB1, OR5T2, GJA5, OR10G9, SP100, PRAMEF8, GCH1, CTSH, HCAR3, HMOX1, GSTP1, BBS7, DUSP22, TIMP2, BMP2, NME3, DKC1, TNFRSF10A, SLC6A12, APOH, FGF1, OR10H1, ROCK1, SAA1, AGXT, RIPK1, FBLN1, FOXE3, INPP5J, ATP6V1E1, NHERF1, BRD8, AGTR1, SLC17A8, SPPL3, VPS39, HMGA2, NPM2, BMP7, PIGV, TTLL6, CGAS, FFAR4, SPIN2A, SYNJ2BP, ZNF350, HES5, SLC27A1, ITPKC, MARK2, CHP2, KIF3B, VPS28, CAT, IDNK, NDUFB5, TGFBR1, GJC2, TOX3, PRKACA, G6PC2, MBD1, KLK14, GAP43, ATL3, XCL1, KDM5A, HTRA2, COL12A1, PSKH2, NXF1, FGFR1, LRP6, LIN7B, YWHAH, TNFSF11, ANAPC1, RIPK2, USP22, ULK3, KIF3C, LTBP4, OR10J4, AKR1C4, LGMN, TCF3, SHOX2, ANGPT2, CHEK1, PDE2A, MALT1, DNAH5, PSMC1, CHTOP, ADCY9, REEP1, DMRT3, NR0B1, NAPA, IL17RC, DEFB4A, NPHP4, HECTD3, MTOR, H2AZ1, RILPL2, VEGFD, FOXD1, FGGY, CPA4, TYW1, PTPRO, MTNR1B, KIF14, RTP1, MTF2, VAV1, IFT27, CSTF2T, RLN2, OCA2, PTPRM, CCL5, NFATC2, GPD1, EIF2AK2, WLS, MMP2, PPP2R2C, B4GALT6, CNN3, B3GNT7, ALX4, APOBEC3B, MAPK9, PENK, ERCC5, CXCL12, HADHA, WASF2, SLC25A33, CAMK4, YWHAG, DDIAS, ERBB4, PIK3C3, ADAMTS9, SLC7A1, NLRP2, ANKRD27, MUTYH, PIK3CD, BIRC7, USF1, GTPBP4, ECT2, CLU
Column: pone.0200003.s006.txt--Unnamed_780

Genes (186): PCDHGA9, TFAP2B, RRAGC, PRR16, CYP1A1, NRG4, SYT6, ARPC2, RPS4Y1, NFATC2, HSD11B2, LY96, BHLHA15, B2M, PREB, PBX1, ELK1, ALG5, ZC3HC1, H3C8, COA1, DMRTA2, PTGER4, ASS1, POLR3H, RGS21, PEX13, LYG2, DAZAP1, DAB2IP, RPP14, TMEM170A, NRCAM, AP4B1, CD40LG, PIEZO1, NKX6-1, NKX6-3, MTRFR, CD274, ADA, JAK1, NXF1, SEC24C, TBCCD1, KIF27, ADH5, ID3, DVL2, PYGM, ARHGAP9, SECTM1, OR4F29, ARHGEF39, DNAJC7, CSF1R, PDE4C, SLC25A24, POMK, NOX4, SYTL2, NAA25, ANKH, WNT9B, RICTOR, USH2A, MYO1A, ISG15, GPLD1, SCO2, PFKM, SYTL3, TIGIT, EPHA4, FBXW2, KIFC3, PURA, PRPSAP1, DRD3, PRMT7, M6PR, MELK, NFS1, PIBF1, FMN2, APC, PTGR2, VPS11, BMPR1B, CHMP6, KRT16, DNAJB6, PSME3, SDK1, FGFR4, ARFGEF1, CAMK2B, PLCE1, TRPC7, UBE2B, RAD54L, LGALS9, MYDGF, USP4, RAPGEF3, RAD51, KNTC1, COL6A1, STK32A, SPARC, TCF3, PSMC5, BOK, ERBB3, CDC42, ID1, ARF6, FURIN, AKR1C3, SNX5, TPP1, KCNMB3, LARP7, RAB1A, MC4R, BBS2, NME5, ARL1, DYNC2H1, QDPR, SRC, CCK, TBC1D10C, VPS26B, HMGCR, APOA1, SSTR1, DAB2, GNG13, MPP3, KIT, BIRC5, FXYD2, CDH5, ATG13, PLCB2, JUND, NTHL1, PPARD, MRPL17, RRM1, ARHGAP27, SLC2A4, MECP2, AZIN1, HMGCS1, KLK13, SDHD, MAML1, KCNG4, OR6C76, MEIS2, FERMT2, BIN2, ANO6, RNF5, MST1R, CUL9, LGR6, SETDB2, EHD1, NDUFC2-KCTD14, RBM28, PSMC4, PSMG4, TAS2R46, PPP2R5B, MYH14, BID, CXCL12, PTPRR, SLC25A48, GSK3B, ATP1B3, PLK1, IBTK
Column: pone.0200003.s006.txt--Unnamed_781

Genes (186): FABP1, RNF41, NPHP3, RET, ADCY10, CRY2, CPLANE2, RAP1A, GABBR2, HNRNPM, AANAT, ATP13A4, STK24, P2RY6, ITGA5, HES1, UXT, RFX6, RELT, COG5, LEMD2, RGS14, HTR2B, RPN1, RPGRIP1, IBTK, CLIC5, NLRX1, TRIM27, ACOX3, SWAP70, FBXW7, OR52M1, TSPO, TFAM, DLX6, IL18, ZNF253, PIM3, OR4K15, SEC31A, NCMAP, UPP1, HHEX, RPS13, LRIT3, TAF5, LIN7A, PRTFDC1, GPR37L1, GLI3, RIOK2, PTPN5, SLPI, CHMP4A, TOR1B, SPAG1, ADCYAP1R1, PTPN1, PHKA2, CBFA2T3, BMPER, KIF4A, SLC22A5, AP1M2, FGD5, PAK1, PLA2G2E, MICU1, GPR183, VAPA, AKAP13, BASP1, OR1D2, SHC1, EAPP, PACS2, SUSD4, IFI16, F2RL1, CDHR3, SPPL2B, SERPINB4, OXER1, ADORA1, CYP4F12, CAV1, HCN3, GNGT1, SUPV3L1, CAMKV, FES, VPS9D1, ARSA, L3MBTL1, AGO4, PITX2, ABCB8, ORAI1, ADARB1, CDKN1A, STAM2, ACTN2, ELANE, ELF4, ECM1, SNCA, HASPIN, UNG, CCKAR, CST9, IFT74, DPRX, MAP3K6, HRAS, H4C16, BMPR1A, RILP, NIBAN1, PTPN23, KIDINS220, IL12A, AMFR, PLPP3, TUBGCP6, IGF2, MYO1A, NODAL, ARF4, HSPA5, FKBP11, MMP9, SDK1, ODF1, ROCK1, LBR, MAP3K13, BBS12, NPM1, CUL9, MC4R, ARG1, COG1, HOXA2, HMGB2, SLC25A2, BLOC1S2, ALAD, TRIM4, NDUFS8, NUP35, ATP13A5, YWHAG, NDUFB5, PPP1R36, IL25, CSGALNACT1, PRKAR2B, UNC5B, SCN2B, TOLLIP, CDC25B, GPR18, FIG4, ARHGAP30, TREM2, GSTO1, NRG3, KIFC1, VAMP7, NET1, PSMD12, SBF2, SOX4, AGAP9, MAP1S, MEF2A, ATP1A3, STMN1, GFAP, NTS, SLC20A2, NOL3, GLUD2, ZBTB17, SMAD6
Column: pone.0200003.s006.txt--Unnamed_782

Genes (183): FBXO9, STK40, HDAC8, RRP1, HS3ST5, CORIN, ASB13, STX16, GPBP1, TNNT2, TLR6, MTMR9, UGT2B7, SERPING1, WFS1, PDPN, MECP2, SERP1, RASA3, CHRNA1, CHMP4C, ATP5ME, MAPK8IP3, CR2, NUP88, EDNRA, DDOST, KRT18, ATP5PF, KRTAP9-4, LDHA, CCKBR, HOXD4, KIT, DMTN, DRC1, CASP9, LINGO2, MAP3K3, FIS1, CCL25, HIPK4, CETN3, JMJD6, RAB4A, KRT74, NINL, CSNK1A1, LDLR, UBE2E1, GNL3L, FOXD1, YAP1, RBFOX2, VEGFB, ESRRB, C5AR1, FGF4, TRH, TP63, KCNH4, ADRB1, S1PR2, MTIF2, TRPM6, EPN1, PTGS1, DLGAP3, BUB3, HNRNPA0, STK38, C15orf62, TEX11, ACE2, CSTF2, TFAP2A, TUBGCP5, C3, XPO1, ZP4, BOC, KCNQ4, DHH, ESD, TAS2R39, PAX8, FYN, MKKS, MYC, PIBF1, P2RX5, CDH17, KLF10, ACIN1, BRINP2, EED, TAS1R2, HSPA1B, DAB1, VPS9D1, NCOA1, COMMD1, UPP1, HADHA, ASB2, OR8G3, MAN1C1, CALHM5, OR51A7, NDST1, CYSLTR2, OR52R1, VEGFD, CCM2, UBAC2, CD47, SIVA1, CADM1, IL2RG, KIAA0319L, LPAR2, HES1, RHOH, AKR1B1, PSMB6, PDGFRB, ALKBH7, NFE2L2, DNAH1, CYB5R1, OPN1MW, NEO1, XK, RAB2B, EDN1, MYO1B, RXFP4, ATM, P2RX3, C3AR1, HAS1, SEMA4G, STXBP4, CALCA, MOK, RPL35, STAR, CHRNA7, GLI2, CHRNA6, CACTIN, H2BC12L, PRDM1, EMP2, TOP3A, CLEC18C, VAV1, ACKR3, TCEA3, LAMA5, GNB2, BMP8A, FLRT2, NOA1, AGAP1, CFTR, BECN2, RHOT1, NF1, CERT1, AAMDC, VAMP1, LMNA, H3C15, KHDRBS1, MON2, OR10P1, KIR2DS4, DNAH11, PLAAT3, VAMP2, JDP2, FOXL1
Column: pone.0200003.s006.txt--Unnamed_783

Genes (183): SNRK, TAB1, CTNND2, FOXO1, JAZF1, GSR, AP4E1, OBI1, MSGN1, DBP, MTUS2, SLC25A27, BLOC1S2, PLP1, IFIH1, SNX9, BMS1, UBA5, NSF, TNFRSF21, NR4A3, DDX1, CC2D1A, GRM6, CEP152, UBA52, TBX5, MAP3K7, ALPK2, NOX5, GOLGA2, SLITRK2, DAP3, HERPUD1, GPI, TRIM22, BARHL2, DKK1, SPINT1, PML, NRIP2, HSD17B1, FITM2, PSEN2, IRF3, FAT4, IFNB1, CBR4, HNRNPA1, GPR22, SMAD3, FSTL3, PRDM13, NRXN2, POU4F3, KMT5B, ATP10B, S1PR2, MAP1B, PCSK9, CFL2, CNPY3, NASP, CD74, DNAJC5, LALBA, CSNK1D, TBC1D25, GDA, FGD3, NEURL1B, COLEC12, RASA3, ZNF622, KCNH8, VPS11, CA2, TGFB2, SLC7A11, MSX2, SLC17A2, INSR, KCND3, DMRT1, DTNBP1, DNALI1, FRS2, MREG, STAT5A, NME2, BMP4, OR8D4, NR5A2, ZPBP2, SLCO4C1, ST8SIA4, TNF, STEAP1, PPIAL4D, TFAP2B, NDRG1, GABPA, PRKACA, HOXD8, NRN1L, UGP2, MAP9, MRS2, MKRN2, PLEKHG2, TXNIP, ITPR3, ESAM, KNG1, NLGN4X, METRN, PIP5K1A, CRHR2, RPL37, DAPK1, DEFB106B, ALDH18A1, TNFRSF9, NFAM1, ANXA2, PRKCE, IL1R1, NPR1, MTG2, HBZ, CHGA, ACTN2, SUV39H1, HNRNPU, TMBIM6, PEX7, GFRA2, PDCD7, TSNARE1, CYP11A1, HSPG2, SCPEP1, APOBEC4, RBFOX2, APOA2, PTGFR, COX6B1, DNM2, CKB, OR56A1, RGCC, CDH4, PROK1, PNOC, NDUFB7, NTRK3, NCF4, HIKESHI, NCS1, UBA1, MOS, NT5C1A, ZNF366, ARHGDIA, OR51E2, PDGFRB, RNF166, ZBTB1, EIF5AL1, OR11H7, MBIP, CXCR5, APBA3, ARHGEF6, CTNNA3, WNT9A, SEC61B, PDGFRA, RCAN3, CUL7, HLA-DPB1, GOLGB1, NLRP3
Column: pone.0200003.s006.txt--Unnamed_784

Genes (182): HK3, FBXW7, TCF7L2, CAPRIN2, S100A9, GP1BA, TBX6, PARS2, SHROOM2, RAB10, PEF1, SPACA3, PLA2G1B, PF4, STMN1, FER, FOXA2, PTEN, NEFL, PRG4, STAT5B, PLA2G5, SLC12A5, DMRTC1, ADCY1, ETV5, FAM20A, SNRPN, CTNNAL1, AZGP1, CYP26A1, LRFN3, SNX17, CRIPTO, POU3F1, IST1, FGF8, CD38, DND1, ADGRF5, CDK5R2, NUP62CL, TAF9, PIK3CG, MYADM, ABCD1, DNAAF4, CITED1, CNTNAP2, PLCZ1, KIF12, KCP, CPE, CNGA2, BECN1, TADA3, ULK4, IFNL3, SMARCD3, AFDN, CA7, ITGB1, ERCC5, MYOF, FOXL2, RANGRF, SOS2, TCIRG1, EEFSEC, HDAC2, GRHL1, GADD45A, LUC7L3, KALRN, UQCRC2, CDH2, CANT1, NOD2, PHF23, NDUFAF6, TRPV4, POP1, TAB2, RGS8, DNAJB2, NPPB, FZD5, PPARA, KERA, TRIM37, SSTR5, RAN, SLC39A9, SALL2, PROP1, COL16A1, IFIT1, DVL1, NACA, RFLNA, KIF1A, RHOB, MTOR, LEFTY2, HBA1, OR2M7, COPG2, SNX21, RIOK3, PTF1A, MAD2L2, UTP23, VMP1, GNPTG, MYOCD, SRPK1, ARSH, ELMO1, CCL4L2, NCKAP1L, HLA-DQA1, EPB41L5, GBA3, DHODH, FGD6, KEL, SLC9C1, CD14, SLC10A3, CD46, PENK, TRAPPC1, SELP, SLC25A26, TACC3, ACSM4, FOXO4, TAOK3, ARG1, FCER1G, ANXA3, PTPN6, DLX3, CHKA, MYO5B, MED1, NUP85, MYH2, CHST7, TELO2, RRP15, TMEM67, ATP9B, GHRL, PKDCC, CASP2, DCPS, ZNF551, ACTN1, SOCS6, BAIAP2, NUMA1, AAK1, LAMA1, PEX7, GAD2, CATSPER1, NOD1, ARRDC3, BDKRB2, RAB11A, CNR1, GNRHR, RAMP3, ITGAV, PDE2A, KIF16B, IGHMBP2, RB1CC1, STXBP5, CPEB1, HLA-DOB
Column: pone.0200003.s006.txt--Unnamed_785

Genes (186): GBP1, F9, OR5B3, SDK2, POFUT2, LIN28A, FGF10, CCR2, BTC, CIT, CXXC1, RBP7, ZNF790, PDE5A, LRRCC1, TTN, ATP2B4, GNPTAB, TCN2, SPARCL1, CTSG, HAT1, CMKLR1, GCM1, SAP30BP, SACK1C, NF2, CXCL1, NTRK3, HSPBP1, LSM4, XRCC5, ADK, DCHS1, TMEM129, CEP41, LVRN, CHRM2, UNC5B, CKMT1B, CD248, JUN, NEFH, EZR, SNAI1, CD63, TMBIM6, MGAT4B, TP53, NKD2, NIPAL3, H2AB2, AZU1, MITF, PLAUR, PIGA, CHKB, CALM1, PIGF, MAP4, COL1A1, ASB15, TOR3A, LDLR, HSF1, RSAD2, KCNK9, P2RY6, GCHFR, PAX6, THOC3, STAT1, RAD18, VPS4A, SLC46A1, SNTB2, FGF3, FLRT1, NASP, OCRL, ACVRL1, SOD1, FABP9, SLC44A1, LPAR1, MDM2, FOXA2, ARHGEF1, COQ6, SLC17A4, YWHAE, PBLD, REEP6, SPG21, IFNA4, CRK, ILDR1, ATXN7, HTR2C, LTK, HCN2, SLC39A13, TRAK1, TERF1, SLC17A1, COX7B2, TANC1, EEF2, LILRA6, ZW10, ZDHHC8, TGFBR1, GPHN, MAPK11, GALP, IL12B, EIF4A1, PHOX2B, FOXP3, DDX5, NSG1, UBAP1, ANG, PRICKLE1, TOMM20L, NUP205, RIC1, NSD1, SUCO, VAPB, OPRM1, TMF1, PAWR, PLA2G2D, IRS2, TNFSF13, CFLAR, PLA2G3, NGDN, ZFYVE1, SEMA4G, PPP2R3A, UBTF, ST8SIA2, INO80, IFNL1, CD36, UGT2B28, GM2A, CDK10, TICAM2, KANK1, SLC29A4, SV2A, GDF15, CDK5RAP3, IP6K2, IFIT1, ZDHHC20, PLCB2, RELL2, MYZAP, DUSP11, AIFM1, TXLNG, FGFR2, HASPIN, DAB2IP, BMPER, PTGER3, JUNB, F2RL3, SIX5, AMER1, SCIMP, MYC, SELENOI, OVOL1, B4GALT2, SLC35C1, GGT7, AXL, RPL39L, KARS1, REN, NLRC4
Column: pone.0200003.s006.txt--Unnamed_786

Genes (182): LTBP2, FBXO22, BCS1L, MAGT1, CYLD, CD276, GNA15, NTHL1, PTGFR, NDEL1, FUZ, PARPBP, GATA4, DLL4, DNAAF1, FERMT1, RUVBL2, HLA-DQA2, AGXT2, PIP5K1A, HADHB, TRNAU1AP, SLC25A10, KCNA1, AKR1C3, CYP26B1, ADCY7, GRM4, PCGF2, ZPBP2, AHR, NEURL1, APOBEC2, TFEB, SERINC3, GUCY2F, WFS1, SYNE2, SPEM1, TAF9, NEU1, PAIP1, SUN2, PROK2, SLC9B1, CPEB2, SOX3, PHB2, SPTSSA, NME6, SKA1, NCAN, TAB1, ADRB2, HNRNPD, ATP13A2, TBXT, KIF5C, CDA, AKTIP, KIF13B, TBC1D14, PIK3CB, SDCBP, GHRL, PER2, TGFBR3, OXT, SLC2A9, MDFI, BCL2, BMP4, TFAP2E, HTT, OR4D9, OGT, ERBB2, FLCN, SLC9C1, SCN3B, ARHGEF26, CD24, TNR, HLA-DRB1, ARHGAP33, FUT2, F11R, PSMG1, TIMM22, HPRT1, MORF4L2, BAIAP2L2, CYP11B2, HYAL1, SIKE1, USP50, INPPL1, FZD10, OPA1, PAQR7, CDC20, IRF5, CDC6, PTBP1, CCR7, NFAM1, WNT16, H4C16, SCN10A, SRF, SLC25A20, SCAMP4, ZMAT3, SNAP23, LPAR3, IL1A, THRA, NIPBL, MT3, SPTA1, SCRIB, OR6C74, TRIM22, TLE1, ZNF334, TAAR5, DISC1, RNF19B, PLSCR3, PDIK1L, TUT4, OBSCN, CHMP1A, MINK1, PSMD1, PINX1, CAT, DYNC2LI1, PSEN1, CCL11, CACNA1C, GRM8, AKAP5, LTK, PLPP1, ATP6V0E1, FGF2, DDC, MAGED1, ACACB, UCN2, VAMP7, OXSR1, ACOD1, CDH13, NEK2, EPGN, FBXL19, CTBP1, BICC1, ATAD2B, SH3KBP1, KIF26A, SLC9A8, TNFRSF19, TUBGCP6, WWP2, TFAP2B, UBB, IL17RC, CACUL1, ALG1, PPP1R3C, SF3A2, S100A12, TIAL1, ZDHHC19, SMAD4, HUWE1, PTCH1, YIF1A, SHROOM4
Column: pone.0200003.s006.txt--Unnamed_787

Genes (183): ABHD14B, MAP3K3, TFAP2E, PRKAA2, CEBPD, KCNJ11, KRT8, TAPBP, NR1D1, TGFBR1, CYP2E1, TH, MME, MYRIP, KLK8, SPOCK3, GRK3, ARF3, BCKDK, KEAP1, BTBD3, RTN4R, CPNE7, PTPRU, FLNA, FZD8, HAND1, NR1H3, CPT1C, SLC11A1, MAF, GPX7, LMNA, RAB33A, SFRP1, TLR8, MTCH1, USP25, FUS, ITPKC, SECISBP2, ADA, TSPY3, ZNF584, DSPP, HBEGF, MAP7, SMAD5, OR4F6, RUNX1, ACVR2B, DAB2IP, TXN2, APOL1, KLHL21, CACNA2D4, ZNF84, SPATA7, HDAC11, NET1, DYRK3, LATS2, CDC20, GPAM, PROK2, SUCO, CD79A, KNG1, PRKAG2, WASHC1, TRIM34, GDF5, PRODH, CATSPER3, SYNDIG1, LRP1, TRIM32, PLA2G4A, RPGRIP1L, GPC4, SYT17, MDP1, CHRM3, TRAF3, CPEB1, KCNIP2, SLC11A2, RELA, MAPK6, CST9, NOX1, RPS4X, PRKAB1, EPHA3, DDX56, STC2, AKT2, DHODH, NPPB, ZNF74, HAPLN4, SLC38A1, GTPBP10, CD2, CLN8, APP, ROR2, RNF34, PROCR, DTWD2, SFXN5, ACKR3, BCL2L10, CHRM4, CX3CR1, RIPK2, MTOR, PCSK1, CR2, VPS13C, VAMP7, CHRM1, PMM2, DHX37, IPO4, MORF4L2, CNGA1, ATP6V1E1, RCSD1, SPSB1, NRIP1, H2AC17, UCHL5, MPP1, CLDN3, ADGRE2, SNX3, UTP14C, MEN1, ZMYND8, IL5, RPS3, SEMA7A, FIS1, CYGB, SSTR2, SYTL2, KLRD1, ZMYND11, EGF, APOA2, BAG3, GJB4, ANKS4B, OR1L4, ARHGEF1, SLC30A6, ARHGAP8, TLR9, PRMT5, ATP1A3, TOP2A, FCHO2, FBXW7, SLA2, MYO1A, PDPN, ERN1, ANLN, CAD, FASTK, CDK13, MAPK4, ACTL6B, PRKAR2A, FEM1B, SLC34A1, EIF2AK2, MAP2K1, SYCP1, CDK5R1, RPF1, SFRP2
Column: pone.0200003.s006.txt--Unnamed_788

Genes (179): SBNO2, SPTAN1, ISG20L2, FBXO22, ABL1, SFTPD, B4GALT1, HSP90AB1, COL6A3, CLOCK, RAMP3, GOLGA4, SCN5A, GTF2H5, APOC2, DTNB, CYP26A1, NR1D1, CEP57, GRM4, PPP1R3G, SLC17A7, SP7, RAB34, HMOX1, TCP1, TIMP1, CHMP6, GJA1, JPH3, GATA3, PLEKHG5, DBN1, GLYCTK, RPL4, GIPR, TBC1D3, KCNH2, GRHL3, MMP7, SHISA5, ALDH1A2, RAF1, NFE2L2, NPY5R, FAM161A, PLA2G4A, NDUFB10, SHH, MYOD1, SMYD1, PIK3C3, NEK6, RIGI, FCHO2, ELOVL4, AWAT2, PCLO, PRKCA, RCC2, CDH23, ITGA1, TNNC1, SPATC1L, ZDHHC8, CROT, RWDD3, NCKAP1L, PAX3, SLC51B, PRKDC, MTNR1B, BRDT, C4BPA, CALCA, ERN1, SHARPIN, MAFF, BDH1, AVPR1B, LCK, TNFRSF4, BBS5, NUDT15, OR8I2, CBR1, PYCARD, NUMB, ADIRF, PDGFB, CAMK2A, PLAU, NOX1, IL6ST, MAGI3, CACNA1C, SLC44A1, RORB, MKKS, AP3B1, PPARGC1A, KRTAP10-7, PRKD1, ROCK2, PDCL, ELOVL1, FYN, CHSY3, GNG11, VPS41, SPPL3, GFM1, SLC9C1, RAB13, NFATC2, ATG9A, SLC26A8, OR52B2, PJA2, CDC25C, NEURL1, TNFRSF13C, IL16, GNL3L, MCF2L, IGFBP6, BMP6, ADAR, CEP192, PHACTR1, PDK2, TEX11, PGF, VHL, SMUG1, SRC, HIRA, CDKN1B, STK11, BAIAP2L1, MRPS10, KCNQ3, TRIM15, CYP21A2, NXNL2, KDM5A, EIF5AL1, CAT, OR10R2, PPP1R15B, ZFYVE16, NFYB, AGAP3, DDX6, GABRG2, SMAD4, SPX, STX4, INSM1, PELP1, CSRP3, LCE2B, NTSR2, CLIC6, NQO1, CTTN, PPP1CB, AGTR1, SEC23A, MFN2, AKT1, BMP7, WT1, DGKI, ABL2, CLEC4A, RNF34, TRIM21, SOCS1
Column: pone.0200003.s006.txt--Unnamed_789

Genes (181): MED14, GLI3, CLN3, DLD, RPS6KA3, DCUN1D3, CD59, STXBP6, GGA2, NTRK1, GBX1, ADAM9, DAZL, HMGB3, RPS6KA2, PDGFB, NDUFAF1, TNNI1, RPS15, OR13D1, ILF2, SLC28A1, ARL6IP5, POGLUT1, SPHK1, SEC14L2, INO80E, SEMA4D, PRKD2, ESR2, SOS2, NAA60, CALM1, VAV1, DDAH1, ANXA13, STAB1, SH3YL1, PTTG2, CIRSR, SULF1, SMC1A, FOXH1, CYP4F12, HSPA1A, TRIM27, NTRK2, CAPRIN1, UBE2I, ZC3H12A, PDE5A, TSFM, RARS2, SDC2, PDYN, ZIC2, POU2F2, SYT10, DIAPH1, NPTX1, TFAP4, FGD3, NR4A3, COPS6, RBCK1, CD163L1, CD83, DEGS1, OLIG2, FLVCR1, GGT1, FIP1L1, ARNT2, MPV17L2, PNKP, DBNL, ESYT1, KCNE1, DRD1, L3MBTL3, CAMK1G, IQCB1, NOS2, HCN4, EPHA2, PIK3CA, MSL1, AQP4, LPAR2, XBP1, TUBGCP4, SULT1C2, KRTAP5-9, ANGPT4, GPAM, PTK2, ATP6V1G2, CTNNB1, HRH4, GAS6, PRNP, OR4F15, RPS6KA5, NR4A1, SEC22C, DENND5B, NCAM1, STX10, STIL, GABRB1, CCND3, ATP1B1, KCNK12, SSTR3, VPS39, CHRM3, POMT2, IRF3, SYT6, P2RX7, CGAS, OR2B8, TAC1, TRPM3, OXCT2, PTPRZ1, SUSD4, PKM, P2RY1, HSD17B3, AP3B1, HOXA11, FOXP3, NUMA1, CCM2, RYR3, BCKDK, ATP4B, OR1D2, ADAMTS10, TIMP3, ACTR3B, KATNA1, QRFPR, UPF3B, SLC6A3, PEAK3, UNC5C, MAP7, SLC39A3, CHIA, ENO1, HBEGF, MRAS, TIPE3, IL2RG, IDE, NAGK, STK25, PLEKHG3, NRIP1, CAD, BDKRB2, NUP214, FPR1, ZSCAN16, SPMIP6, NBN, SAMM50, RRAS, VSIR, ZNF829, CACNA2D2, NLRP3, RPS14, DLL1, CAMSAP1, FUOM, TNF, PPL, ABCC8
Column: pone.0200003.s006.txt--Unnamed_790

Genes (186): CD8B2, JARID2, CR1, ENTPD2, EIF2AK4, SLITRK1, NGFR, RPS15A, RIN1, ABCD3, FXR2, GINS1, LHX9, LCN1, NUP88, FEZF2, SUPT6H, DUOXA1, MMP24, WFS1, FUNDC2, GRK5, NDUFA1, FLCN, COX7B, ATAD2, TAL1, MPHOSPH10, CEP290, PRAMEF2, SYNJ2BP, ULBP2, TSNAX, ATMIN, RGS13, RAB10, LHX4, GATA4, EIF2S1, CNGB1, UBE2U, UBR5, CLEC18A, PHKA2, IL7, CLTC, KRTAP15-1, PDCD6IP, OPA1, ATP1B1, HLA-C, FASTK, ACACA, OR11H6, ACSBG2, KCNC2, KCTD13, F10, CD24, ING2, SLC32A1, TNFRSF12A, PTGIS, UBE3A, SOX15, MCCC1, OR10D3, TEFM, PIGT, SCPEP1, SLC26A3, PIK3R3, GRIN1, OR51F1, FARP2, ADA, TXNDC12, DEFA3, CAPG, UBE2L3, GUCY2F, RB1CC1, TRIM15, YWHAH, SLC7A7, NCBP3, ITM2C, PPARGC1A, GPHRA, LPAR1, EXOC8, PDCD5, ARK2C, UBE2D1, CLEC7A, STAT6, CEP57, RPS6KA1, SPTBN2, SLC60A2, STXBP3, FYRD1, VIP, NLRP3, CCDC40, RNF144B, PRKACB, MCM2, ZPR1, RNASE6, VAMP4, ZC3H12D, CIB1, CTNNB1, TUBGCP2, CATSPER4, GSTM2, PLCE1, ARG1, EIF2B3, HGF, BCO1, SDC2, CCR5, SOX8, ARHGEF2, CCDC22, COPZ2, LGALS8, RIC8A, NSD1, CALM1, ABCC5, PRKCZ, PPP1R7, CD4, PSME4, UQCC3, MYBPC1, ELP1, CD14, DXO, OR5AC2, HIGD1A, PSMA4, NGEF, CCNB1, HPRT1, ZNF205, C1QC, MAP3K2, AOX1, PTGER4, PHF1, SERPINH1, DAPK2, TOMM20L, BMP2, CPT1A, GABRE, LCP1, SLC22A7, ATXN10, CD300A, CAV3, PDIK1L, FBXO6, PUM1, ESRRB, RAPH1, BRD1, CPLANE1, ACADM, UGT1A1, SIPA1L1, LIMK1, ERP29, RAB3GAP2, NOTCH2, SLC22A13, PRDM1, BAG4, NPY2R, AR, EFR3A, TGFB1
Column: pone.0200003.s006.txt--Unnamed_791

Genes (183): PI4KB, ATG10, IL12B, COL4A6, MGST2, LPIN3, CCDC88A, ST3GAL2, SDHAF2, LIMD1, AVL9, ULBP1, KLHL20, CADPS2, YARS1, RUNDC1, PATL2, EPYC, SPRY1, CDHR5, CHP2, RBSN, ENC1, SNPH, SYS1, CNTNAP1, CRIPTO, SEMA3A, KLHL4, IQSEC1, MYLIP, IGF1, VIPR1, DISP1, KDM6A, TEX11, CCN2, TOP2A, PSMA6, HKDC1, SLC47A1, IBTK, CDS2, SEMA7A, NEURL1, GSK3B, SYNE4, GPM6A, RIC3, GJD2, ARSB, POLH, XRCC5, SOX10, HOXA13, UGT8, HOXD10, RNF34, CAPN2, RAB3D, FBH1, NRG3, KATNAL1, AKT1S1, MAJIN, SYNGAP1, HGF, WNT1, VPS13C, MSI2, SLC39A10, CD28, STAP1, COL4A2, FAS, APOBEC3F, MPO, BTBD10, STAT3, TAAR2, CACTIN, SULT1C4, NUDT6, PDLIM3, TESK2, CHMP4C, WNT2B, BEST3, S1PR1, BAX, SRSF12, ITPR2, SUFU, VDAC1, RAB5A, IRF1, PTTG1, IQGAP3, IKBKG, OCIAD1, ADAM19, NR4A1, BMPER, HTRA1, DDB1, ATM, IPO11, TLR9, SLC25A51, PTBP1, TJP1, HIBADH, HEY1, LYN, VRK1, NME5, SRGAP2C, ANKRD13B, LOXL1, MAPRE3, PIK3R1, SHANK1, IHH, CHTF18, ERCC3, TNFSF15, ADH7, GNG5, TXN2, INSR, PFKFB4, P2RY10, CPT1A, PTPRJ, NEFL, CXCL8, EDAR, SIRT1, SLC12A1, DAZ4, GABRG1, OTX2, TRIM9, PIP5K1C, SLC39A14, CD300LF, ALMS1, MIA2, CYFIP2, ITGB2, CLDN7, S1PR4, ADRA2A, OR52A5, GAPVD1, SRMS, TP63, RAB8B, TEK, CXCL12, CTSD, NRK, INPP5K, CHRNE, IFITM1, NEDD4L, OR51M1, ACTN2, PSMD11, HMGA1, SLC22A6, SPRY2, CPNE6, UBXN1, NNAT, CCT2, FOXK1, OR6K6, SYF2, MYPOP, EIF2B5, TGFB1, DNMT1
Column: pone.0200003.s006.txt--Unnamed_792

Genes (182): RPS27, SLC1A3, TIMM17A, AP1M1, NDRG4, ABCC3, S100A12, MT3, GLRA1, BRD1, GRN, MASTL, RORA, DCN, CNOT10, OR51L1, HSP90B1, TUBB3, VPS4A, DDX50, RICTOR, PEX7, TTLL1, FYN, UQCR11, NR3C1, CARMIL2, MAP1A, SLC6A1, RGL4, NTRK1, ATP1A2, LHX3, LAMB3, DHX15, LGR6, TRIM9, PARK7, TBC1D20, ELANE, PLK1, COX14, ARF4, BCL2L1, AAK1, SPDEF, TNFRSF11B, RAP1GAP2, FGR, LMBRD1, CYP2C18, GATA3, TMEM59, SHC1, DDX17, TRIM71, VNN1, TAS2R5, MREG, ISL1, PHB1, IL7R, NMT1, TNIP2, AP1G2, NDUFA3, C1QTNF1, EZR, TIMP1, ST8SIA1, PITX1, RPL5, IFNA14, PEMT, RASA1, CTSE, SURF1, ADD2, EPO, ESPL1, C6, AZI2, FNIP2, LEPR, AVPR2, CORO1C, HSD17B10, ETV1, LIMK1, SELP, CBFA2T3, SPACA9, PAX6, ITGB2, TBXT, SLC37A4, AHCYL1, YWHAE, TPD52, DROSHA, SLC35B2, IL1B, VAPA, SIAH2, AURKA, TSR1, FAF1, RAG1, SLC2A10, MYO9B, GRIK2, PDCD1LG2, RAP1A, TUBA1B, VEZF1, SCNN1A, PPEF2, PRKAR2A, SLC6A17, LTBP2, E2F3, NME8, ZNF394, GPR55, FAM120A, KCNA10, F2, GPR101, CAV1, ADAD1, PKMYT1, HNRNPK, NDUFS1, IL13, CST9L, POU4F2, COXFA4, TOP2B, RAB21, PRKACB, IL1A, MARK1, SCG5, CEP57L1, DFFA, ZNF335, SMAD9, CUX1, PSMB7, KDM5B, SIX2, UFL1, EFEMP1, CDKN2A, EFNA5, VCL, MTHFS, CHST3, VEGFA, CEACAM8, VIPR2, EXOSC4, PRRX1, STAT5A, MAP4K3, ATP1B1, HMGB1, TRERF1, KLF10, RIPK1, ZEB1, AGMO, CFAP74, PLA2G3, ELL, HMGCL, HBA1, FUCA2, MYC, USP17L2, PTPA, APOD
Column: pone.0200003.s006.txt--Unnamed_793

Genes (179): N4BP2, NGFR, GJC3, SNX4, LTBR, SLC22A1, ATP5MJ, HIPK4, EPHA1, DNMT3A, RNF38, PUF60, SLC22A12, PMEPA1, ATP1A4, COQ9, GSTA2, MAPKAPK5, PTPRZ1, PTP4A1, LRRK2, PSMA3, POMT1, EP300, DNAI1, CLCN7, RNF4, TRPC3, OR13C4, FNIP2, CASK, CTH, PSMA2, ADIPOQ, CAMK1D, UROD, ABCC8, DDAH2, TTC21A, RPS6KB1, CLEC4C, CRABP2, STK16, GBF1, ATP8B1, HYKK, MICA, ALDH18A1, RPN1, S1PR2, SPRY2, NOS1AP, OVOL2, MAD2L2, RHOG, CYP1B1, NUS1, IL6ST, TCF7L2, SLC24A1, ERFE, MID2, CAPN5, HOXB7, COX5B, SCLT1, RNF133, GRM1, PRKACA, XPNPEP1, TMED2, SMURF2, FGFR3, MUC5AC, IFNA13, GAR1, SMCP, PACS1, ATP2B1, SIGLEC14, LILRB1, DAOA, USP18, UHRF2, GPD1, NOXA1, CCR4, CD40LG, ING1, INSM1, ALK, CSTL1, HNRNPU, CMTM3, DEFB103A, SPEN, ONECUT3, NCBP2L, CARD10, H3C4, XPC, MAP2K5, CDK5RAP2, PCSK9, IFNA4, CX3CR1, GNGT2, SNRPA, DDR1, MYC, MICAL2, TERT, LRP8, DIXDC1, ZFP41, SFRP5, CLDN7, TRADD, UCK2, STEAP3, RPS19BP1, DAGLA, RBSN, RHOA, ATP7B, CXCL13, TFE3, SLC6A5, CRTC1, JUND, LRRC4, ZC3H12A, CALM2, LDLR, CLN5, CAV2, POFUT2, RRS1, IL1R1, CDKN2B, PROX1, NSD1, NFIL3, CDH3, SEMA4D, BIRC2, PRKAA1, OSBPL6, TENM1, OTUD7A, DEFB105A, FGF6, IFNG, FGF2, CYP11A1, SLC40A1, RPL10A, PSPH, RIOK3, TLR7, MYMK, UBE4B, TRIB2, TAOK2, EVL, AKAP5, ARL6IP5, MACROH2A1, PPP2R1A, PPP1R9A, SETD2, SLC25A23, SMAD4, APOBEC2, PTGES3, WNT2B, BLOC1S2, SERPINB3, KRT71
Column: pone.0200003.s006.txt--Unnamed_794

Genes (181): CXCL13, LTA, CELA1, GPER1, NFATC2, EXOSC3, PSMD7, LIN7A, LRRFIP1, OR51A4, NEK11, MMP13, ID2, TRPV2, CCL24, NEUROD2, CDH8, SP100, TMED7, PPIB, ACTN3, ADIRF, SLC12A5, CCL5, CA13, WNT1, TRPC6, NLGN3, MFF, IL12B, MAP2K2, ACSL4, OR2A1, PDXDC1, PUDP, RBMY1B, PDE6B, MAP6D1, GLP2R, CYP1B1, MYPOP, TSHB, TNFSF14, TRPV4, HMCES, COXFA4, ATP2A2, F11R, ANGPT2, KCNJ2, MMP2, APOBEC1, EID1, STX19, SLIT2, CCL19, USP19, PTPN1, CLCNKA, NR2F2, NMRK2, UGDH, ALKBH4, TMED2, PSMD2, SDHC, RAC2, NOL6, CCNF, RRAGA, TMEM50B, PILRB, E2F4, FGF7, TRIM32, MTX3, GDF9, PCBD1, TNN, LPAR4, FBXO11, ADAM22, LRRC4C, PRMT1, AKAP6, LRP1, ACTA1, PIP5KL1, MAGI3, TFR2, GAS2, CNST, DZIP1L, NOS2, IMPACT, MFAP5, SLC34A2, PCP4, CREB1, GRB2, MTERF2, COL6A5, NGEF, GPC6, MBD4, PRKAA2, EIF2AK3, PSMC5, HNF4G, ALAD, CLIC1, IRAG2, SSU72, HCK, EPHA8, ZNF726, CAMP, RXFP2, TCTN1, SIL1, FGF18, SLC26A4, WT1, TBC1D17, TAB1, ELAC1, KRTAP5-9, GPR68, WFS1, SLC39A10, FCGR3B, GOLPH3, PCDH11X, SERPINE2, SLC17A1, SEC23B, SLC38A9, KLHL21, GDE1, DNA2, OR14A2, WDR46, GFRA3, OR56B4, ACSL3, PRPSAP2, ARSB, IRF3, FCER1G, H2BC26, SMAD2, TOMM20L, DIABLO, PIH1D1, POTEI, PHOSPHO1, MCHR1, MTPN, EIF2B5, FLT4, DAP3, CDKL5, PLA2G4A, BRCA2, NR1I3, KMT2A, RTL3, ZNF419, ATF1, ABL1, RAC1, IFNL1, DLG2, CCR1, CAD, STXBP3, WBP11, STK11, NUP62, ZSWIM8, CUL5
Column: pone.0200003.s006.txt--Unnamed_795

Genes (183): TIMP1, PODXL, KLF4, SART3, GDF5, DDB1, DVL1, CLN3, ARHGEF2, PIK3CB, CSNK1D, MLST8, DENND5B, TPM1, PLAUR, ALK, ST3GAL3, ACTN4, TXK, DRD2, CAMK2D, C3, KL, MICALL2, CD8B, TOMM40L, CHRM5, ENG, MUL1, KLHL21, CEACAM5, KDM1A, PDPK1, CDK11B, MINK1, MIF, SDAD1, SRCAP, CD24, EFNA5, LIMK1, POLR2M, AAMP, DNM2, CTSC, MFRP, FADD, MMP20, GIT2, CALM3, CHEK1, CDC42EP3, SLC16A6, DUSP10, CLN5, SPAG8, CENPE, RPL27A, TADA3, TAP1, TACSTD2, SNX9, PAK1, OR2T29, TFIP11, BTC, IL1B, PRNP, MAPK14, CELF3, THBS1, GABRR3, UGDH, NCOA1, ACSM6, TM2D1, CPNE5, MT1E, SPI1, KAT5, ACHE, SMAD3, PTAFR, CD2AP, SGSM1, CYTL1, FCGR2A, DYNLRB1, PEX13, DEGS2, HMG20B, RAB7B, RNF166, PRKCQ, CD59, PTPRC, RNF38, MAGT1, ATF3, ZNF830, TLN1, TRPC3, LRRC46, DIS3L2, POLA1, TBX1, TNFRSF21, ABCC5, GABRG1, F11R, VGLL2, PDE2A, GRIK3, SMCP, FRS3, MRPL32, LCP2, NEUROD1, DMP1, CCDC110, NOS1, CEP290, HMGCS2, AXIN1, TAF4, SECISBP2, CLEC6A, STARD13, XIAP, AVPR2, AIFM1, KIAA1191, OPN4, ASCL3, MAGEA2, ETV5, CYP27A1, NAE1, IGF2BP1, SYK, BMX, C5AR2, IL15, SHH, CTNNA1, DEFA4, BMPER, MC3R, ARHGEF39, DAD1, ADGRB3, CHID1, DARS1, SGK1, TGFBR2, AVP, FAM110B, MADCAM1, RANGRF, TAS2R9, RPS27L, LCP1, SLC46A1, MUC1, DNAAF4, OVCH1, WNT2, INPP5K, LEP, CACNA1I, HLA-DRA, SLU7, HOPX, PAX2, PLA2G2F, PIK3CD, EI24, DCUN1D1, PLCD1, PKD1L1, C4BPA, HOMER3, RAP1A
Column: pone.0200003.s006.txt--Unnamed_796

Genes (184): PARK7, OR5K4, ERCC3, ATG5, ORC5, GCDH, OR6V1, MAPK13, NECTIN1, PIP4K2C, RNF6, PPP1R3B, CNIH2, RYR3, PLEKHB1, GAB1, CAMK2A, HACL1, FKBP1B, SPTLC2, GNG8, KLF13, TPR, MREG, ADAR, ZPR1, PIK3R1, BPIFA1, TERT, SNX4, CDKN1A, KCNG1, LHX6, JUN, ERF, VIP, PRAMEF2, PEX11B, CHD4, PDGFRB, FZR1, DCC, MBD3, NUP160, HNF1B, AAAS, DISP3, RERE, PLA2G1B, EVPL, DNMT3A, PDGFA, SOD1, CANT1, RPS11, GEN1, AGTR1, NTRK3, CPS1, MAP1B, FJX1, LMLN, ATP13A2, CXCR4, LARGE2, ELOVL1, FGF6, CCL25, FEZF2, CPEB3, DDX11, TAOK2, PRKAA1, PRKD2, PROC, MAPK8, LANCL2, CFD, ARHGEF5, STARD3NL, CARD9, FSHB, RARB, ARMCX3, DLGAP5, MCF2L, EMC10, LARGE1, WNT3, EZH2, SHANK3, CADPS, CCR7, AKAP8L, LPIN3, EMP1, LOXHD1, CITED2, RAMP2, CD86, TRPV4, FBXO5, BAX, BRMS1, PDIA5, SPRED2, DGAT2L6, RNF40, MYOG, RPS13, DOCK7, UBE2C, CBX3, GPX1, CYP4F3, ERCC6, AGO3, RBM34, PPP2R5D, MAPK8IP2, OR4N5, IMPA1, TIMP2, SCN8A, NSMF, SLIRP, PTPN2, FOXA3, HSF1, ATP5ME, MELTF, PELI2, CFTR, SLC12A3, GJA1, UBE3A, ATM, FBXO4, CCNL2, VASH2, SUPT20HL2, CPE, RPS18, KIF1C, ZNF792, EEA1, EOMES, SCAMP1, GDF5, DPP10, DVL1, CAMKK1, CRPPA, ITPKB, RAB3GAP2, DMBT1, ATF6, NDUFC2, GUSB, EPHA2, FOXF2, ANKZF1, MLH1, ERRFI1, INPP5D, TRIM72, PRSS54, LUC7L, KCNH8, ESRRA, NACC2, OR1M1, STX1A, CCNF, NBAS, RFLNB, ELL3, ASIC2, TIMM44, GSTA2, HEPACAM2, DIPK1A, NPAT, TTLL9
Column: pone.0200003.s006.txt--Unnamed_797

Genes (179): GUK1, PHLDB2, SETX, VPS37B, OR4E1, SEC14L1, SLC51A, DPYSL2, CCL5, SKP2, BCL10, DUSP6, OR1L3, TUBB, WNT5A, NOTCH1, WDR43, FABP4, KCNH6, ANGPT1, FGF14, ROBO2, DDX31, ELAPOR1, KISS1, ZNF396, COX8A, RAMP1, GALNT16, ZBP1, TADA3, STAG2, RPL22, RPS6KA6, H4C14, CCL14, ASIC3, EPM2A, QKI, MGAT1, TTLL3, EGF, ECT2, FZD3, HOXA7, OR2M5, SYT3, CCN1, KRT16, XCL1, MTA1, UBXN8, ADM, FBN2, SRSF1, RASGRP4, ITGB4, PPP2CA, DEGS2, MYRF, PPARG, DRC4, RELA, RECK, SPG7, COL6A1, SMC1A, PEX14, SYNJ2, TPM1, FZD7, SLC1A6, DNMT3B, PGLYRP3, BIRC2, AADAT, ADCY1, PRKACG, PMEPA1, RPTOR, SNX30, SLPI, IL34, C5AR1, RAC1, ASB11, BCL3, EGR3, UROD, HJURP, IL18R1, PGR, ITGA8, MAPK9, CLIP1, SMPD3, RAB25, RIPK3, NPY1R, PRDM1, TENM2, RPL37, PGM3, UMODL1, CDK5R1, CACNA1A, PKMYT1, ANO7, P2RY4, ATP5PB, MMP13, NDEL1, AP1S1, CYP7A1, RAF1, TAT, RPS21, OR10J5, TNIP1, GZMB, LPAR1, CCR5, SCO2, ARL17B, OPRL1, TEAD4, RBMY1C, PPP1R26, GAREM1, ATP2B3, NSA2, RELB, SIRT7, MIP, CPB2, PTN, CHST9, NFIB, SOX10, KIZ, PGK1, PARL, OR5P3, MUC5B, MAPRE1, NOXO1, NEIL2, MBOAT1, DCC, TJP1, GLIS3, CSF1R, RXRA, ARHGEF6, SLC35B2, PIH1D1, AGPAT3, CLU, CNBP, AP2B1, HDAC6, GRK3, NR1H4, VSX1, RPL29, SNX10, NEU2, TCEAL7, APIP, PHF21A, PSMC3, FLRT2, TBX5, SLC39A4, BRCA2, FGF8, LAMP3, KARS1, AIM2
Column: pone.0200003.s006.txt--Unnamed_798

Genes (182): ACVR1B, GUCY1A1, RERGL, ATP6V0C, HOXA6, FBXO31, DEFB124, NKX2-2, RGL4, GPR183, NDUFA9, PRDX2, IFT25, SCGB1A1, SGK1, PCDHA3, WWP2, LPA, EIF4E, FGA, ARHGAP4, RPF2, TRIB3, PHYKPL, PAPPA2, CADM1, LTB, DPYSL2, BACH1, TMF1, HMGB1, ROCK2, C1QBP, GOT1L1, EIF4A3, FASLG, SPDYE1, ASPN, E2F2, PTTG2, DRD1, LIPA, TWSG1, WNT6, GNG5, RBBP8, CHAF1B, TYR, OR3A1, CALR, LAMTOR1, STIM2, RNASE6, LATS1, CPT1A, XXYLT1, TOMM40, ZNF335, CTHRC1, PDE4B, DNAJC28, SNW1, TRPM1, PARP1, FOXO3, RAD51B, SPCS2, SLC17A4, AHCY, FN1, LHX3, PAX2, FOXP3, SNRPE, EHF, KIF5A, STARD8, TCF15, THAP7, TNXB, SHANK1, MAST4, VPS16, ACR, GALR2, DGKQ, RGS2, SLC18A2, BMP6, RNF25, CCL24, CNP, SOD1, NF2, RSPO1, HACD4, FABP2, TP73, YWHAG, ZNF382, CDC42, SRP68, AK4, CRAT, RABIF, SCPEP1, SLC11A1, EIF2S3, HTR1B, PML, MSH6, AAK1, CA12, THNSL2, SLC2A14, OR4A47, TRAP1, RDX, EIF5A, TPGS1, ATP6V0A2, EYA1, NKX3-1, RAB27A, CHRDL1, SNX4, TMEM167A, ARHGEF25, GRWD1, BCL2L1, OSMR, FGF18, GATA6, MINPP1, RGS17, MAP1A, RBM7, PHKG1, RUSC1, SPINK1, LDLRAP1, LTBP1, IFNG, CYFIP1, TRPV2, AWAT1, LIF, IFNL3, ANO6, ETS1, FZD9, ANGEL2, DNAH8, KANSL1, HCLS1, MAP4K5, HLA-F, GPR82, ARHGDIA, SCMH1, RPS6KA6, BIRC2, OPRK1, KCNG4, NEB, PSMF1, BAG6, CLEC4A, NSUN2, NFATC3, CD244, PPP1R9B, CALCOCO2, KCNK10, FBXL5, IFNL1, RHOA, GART, TRPA1, ITGA2, ARHGEF18, PYGO2
Column: pone.0200003.s006.txt--Unnamed_799

Paper: PMC6049916 (part 123 of 145)
